Paper: PMC10577329
Source: Rummagene, which extracts columns of genes from supplementary tables. Genes are given as human symbols even where the study used another organism, and not in the table's order.

Column: main.nxml--Gene_s
Genes (10): ALPL, CFHR1, CLCNKB, COL4A5, GLA, HNF1B, INF2, KMT2D, LCAT, PKD1
